Source: Rummagene, which extracts columns of genes from supplementary tables. Genes are given as human symbols even where the study used another organism, and not in the table's order.

Genes (6): ATOH1, AXIN2, GAPDH, SOX2, WNT5A, WNT5B
Column: nihpp-2023.11.01.565218v1.nxml--Primer
Caption: Master Mixes (Thermo Fisher Scientific, cat: #A25742). The PrimePCR SYBR green assay primers (see **Table 4**)  Primers that used for RT-qPCR assayAXIN2SOX2WNT5AWNT5BATOH1GAPDH

Paper: PMC10635082
